Source: Rummagene, which extracts columns of genes from supplementary tables. Genes are given as human symbols even where the study used another organism, and not in the table's order.

Genes (15): CCDC73, LRRC39, HOXB2, PAX7, EREG, F5, NCALD, TEX15, MAGEC1, DCLK2, IGF2, AARD, ADA2, CD4, HAPLN1
Column: cancers-13-02486.nxml--Unnamed_3
Caption: adjusted p-value < 0.01 and Log2Fc > 1 (upregulated) or Log2Fc < −1 (downregulated) (**Table 1**)  E2- and E4-gene signaturesAdj p-value0.00148IGF2DCLK2AARDEREGF5CCDC73HOXB2NAALADL2-AS2TEX150.00128ABHD11-AS1MAGEC1LRRC39NCALDCD4CECR1PAX7HAPLN1RPLP0P2

Paper: PMC8160902
